Paper: PMC6930912
Gene lists read by software from the paper's tables and supplementary files (Rummagene). Names were converted to human gene symbols, whatever the organism studied; row order is not kept.

Column: fonc-09-01407.nxml--Candidate
Caption: roles of m6A in tumorigenesis and cancer progression based on different m6A regulatory enzymes (**Table 1**)  The summary of roles of m6A subunits in tumor formation and progressionMETTL3 and METTL14METTL3METTL14WTAPFTOFTO/ALKBH5ALKBH5YTHDF1YTHDF2YTHDC2IGF2BP1-3IGF2BP1IGF2BP2
Genes (10): ALKBH5, FTO, IGF2BP1, IGF2BP2, METTL14, METTL3, WTAP, YTHDC2, YTHDF1, YTHDF2
